Paper: PMC5877729
Source: Rummagene, which extracts columns of genes from supplementary tables. Genes are given as human symbols even where the study used another organism, and not in the table's order.

Column: ijms-19-00868.nxml--Gene; ijms-19-00868-s001.xlsx-S1A_-_ABC-SNVs-Supplementary_Table_S1A_Somatic_mutations_in_coding_sequences_of_ABC_transporter_genes_in_esophageal_cancer_from_COSMIC_database; ijms-19-00868-s001.xlsx-S1B_-_ABC-CNVs-Supplementary_Table_S1B_Somatic_copy_number_variations_of_ABC_transporter_genes_in_esophageal_cancer_from_COSMIC_database; ijms-19-00868-s001.xlsx-S1C_-_ABC-GEx-Supplementary_Table_S1C_Differences_in_gene_expression_of_ABC_transporter_genes_in_esophageal_cancer_from_COSMIC_database
Caption: to extracellular space (except several compartment-specific transporters) using the ATP as an energy source (**Table 1**)  Characteristics of human ABC transportersABC1ABC2ABC3ABCRABCA5ABCA6ABCXABCA8ABCA9ABCA10ABCA12ABCA13MDR1TAP1TAP2MDR3ABCB5MTABC3ABC7MABC1TAPLMTABC2BSEPMRP1MRP2MRP3MRP4MRP5MRP6CFTRSUR1SUR2MRP7MRP8MRP9ALDALDL1PXMP1PXMP1LRNASEL1ABC50ABC28ABCF3ABC8BCRPWHITE2sterolin 1sterolin 2
Genes (48): ABCC9 ABCD2 ABCC10 ABCB10 ABCB9 ABCG5 ABCC12 ABCA8 ABCC6 ABCF3 ABCG8 ABCA1 ABCC2 ABCG2 CFTR ABCD1 ABCA5 ABCF2 ABCA13 ABCA2 ABCD3 ABCB1 ABCA3 ABCA9 ABCD4 ABCB7 ABCG4 ABCB6 ABCC1 ABCC3 ABCB8 ABCB5 ABCB11 ABCA12 TAP1 TAP2 ABCA7 ABCC5 ABCA6 ABCA10 ABCF1 ABCE1 ABCG1 ABCC11 ABCB4 ABCA4 ABCC8 ABCC4

Column: ijms-19-00868.nxml--Protein_Name
Genes (37): ABCA4 CFTR ABCA10 ABCC8 ABCB10 ABCA2 ABCA12 ABCD4 ABCB11 ABCA8 ABCA9 ABCC12 ABCF1 TAP1 ABCB9 ABCA3 ABCD1 ABCE1 ABCA5 ABCA7 ABCF3 ABCB8 ABCD2 ABCA6 ABCG2 ABCC5 ABCC3 ABCG1 ABCA13 TAP2 ABCC4 ABCB4 ABCB6 ABCB7 ABCF2 ABCB5 ABCG4

Column: ijms-19-00868.nxml--Level
Genes (8): ABCG2 ABCC3 ABCC2 ABCE1 ABCB1 TAP1 ABCC1 TAP2
